Paper: PMC6146541
Gene lists read by software from the paper's tables and supplementary files (Rummagene). Names were converted to human gene symbols, whatever the organism studied; row order is not kept.

Column: molecules-07-00690.nxml--Atom_2
Caption: experimental data. Selected bond distances and bond angles are listed in Table 3 and **Table 4**  Selected bond angles (°) of tripodal ligand 2C2C15C3C4C7C8C5C9C11C6C12O3
Genes (8): C2, C3, C4A, C5, C6, C7, C9, PLAC8
